Paper: PMC12564836
Source: Rummagene, which extracts columns of genes from supplementary tables. Genes are given as human symbols even where the study used another organism, and not in the table's order.

Column: brainsci-15-01091.nxml-Table_1-PDB_Identifier
Genes (14): FGF5, CTSC, CAT, CCDC80, F2R, ADIPOQ, CDH17, ANGPTL4, F7, FGFR2, CSF3, CTSS, CRH, COL9A1
